Paper: PMC6477038
Gene lists read by software from the paper's tables and supplementary files (Rummagene). Names were converted to human gene symbols, whatever the organism studied; row order is not kept.

Column: fgene-10-00269.nxml--Closestgene
Caption: 07/15/2018 for previously identified methylation QTLs in the 31 differentially methylated CpGs reported in **Table 2**  Differentially methylated CpGs between São Gonçalo children exposed to prenatal IPV (n = 21) and controls (n = 99)FKBP5OTUD7AVTRNA2-1STK32CCNPY1GABBR1DHX29PTPRN2CDK14LHX9HLA-DMBCNFNACP7INO80EZNF365DTWD2OXTSPDYCEPHB4TRIOHSPE1TBCDCRLS1NTNG2HDLBPDLGAP2FANCD2OSPRRX2CTNNA2…NR3C1
Genes (29): ACP7 CDK14 CNFN CNPY1 CRLS1 CTNNA2 DHX29 DLGAP2 DTWD2 EPHB4 FANCD2OS FKBP5 GABBR1 HDLBP HLA-DMB HSPE1 INO80E LHX9 NR3C1 NTNG2 OTUD7A OXT PRRX2 PTPRN2 SPDYC STK32C TBCD TRIO ZNF365
